Paper: PMC9195075
Source: Rummagene, which extracts columns of genes from supplementary tables. Genes are given as human symbols even where the study used another organism, and not in the table's order.

Column: fgene-13-891098.nxml--Application
Caption: A variety of genetically modified pig models have been successfully generated through CRISPR-based technologies (**Table 1**)  Summary of genetic changes introduced into porcine genome by CRISPR systemPig model for human biomedicineZou et al. (2021)PPARγPBD-2MYF5, MYOD, MYF6MITFAgricultural productionANPEPCD163Xu et al. (2020)CSN1S1ANPEP, CD163, MSTN, MC4RClusters of differentiation 163, myostatin, melanocortin-4 receptorIdentification of host factors restricting viral infectionCalreticulinTMEM41BZDHHC17COG8SMS1HBEGFDPH1-5DNAJC24ZBTB17XenotransplantationPetersen et al. (2016)Gao et al. (2017)Yue et al. (2021)CMAHβ4galNT2SLA class IMartens et al. (2017)iGb3SULBP1CIITAB2MFischer et al. (2020)P53A3GALT2CD46CD55CD59CD47CD39HO1A20CD2HLA-ETHBDEPCRTFPI
Genes (27): CD55 THBD ZBTB17 B2M ENTPD1 CD163 TP53 A3GALT2 TFPI TNFAIP3 ZDHHC17 CD47 DNAJC24 HLA-E ULBP1 CSN1S1 TMEM41B CD46 MITF HBEGF CD2 COG8 CD59 PROCR ANPEP SGMS1 CIITA
